Gene lists read by software from the paper's tables and supplementary files (Rummagene). Names were converted to human gene symbols, whatever the organism studied; row order is not kept.

Genes (5): CCL13, CCL14, CCL15, HTATIP2, RB1CC1
Column: 12870_2022_Article_3857.nxml--Samples
Caption: In this study, six libraries (NCC-**1**)  Summary of read mapping for RNA-seqNCC1NCC2NCC3CC1CC2CC3

Paper: PMC9540695
